Source: Rummagene, which extracts columns of genes from supplementary tables. Genes are given as human symbols even where the study used another organism, and not in the table's order.

Genes (36): CACFD1 PPP1R9B CEP19 DNAJC13 RUNDC1 DENND2A AFG2B GPR155 HLCS TACC2 MED1 ARG2 MAP6D1 NDE1 FBXO7 GSS IGF2BP1 ZNF652 NUDT15 PHYH ALG5 RIT1 UBE2G2 PPP1R13B ELF3 RPS6KC1 VTI1B OTOS GTF2H5 PLA2G4A SNF8 GABPB1 SRSF4 SRPRB IPPK NDUFC2
Column: 12864_2024_10338_MOESM18_ESM.xlsx-Sheet1-Gene

Paper: PMC11061949
